Source: Rummagene, which extracts columns of genes from supplementary tables. Genes are given as human symbols even where the study used another organism, and not in the table's order.

Genes (7): SIRT1, SIRT2, SIRT3, SIRT4, SIRT5, SIRT6, SIRT7
Column: fendo-10-00187.nxml--Sirtuin
Caption: (12–14), and, currently, seven sirtuins, including SIRT1, have been identified in mammals (15, 16) (**Table 1**)  Seven sirtuins in mammalsSIRT1SIRT2SIRT3SIRT4SIRT5SIRT6SIRT7

Paper: PMC6445872
